Source: Rummagene, which extracts columns of genes from supplementary tables. Genes are given as human symbols even where the study used another organism, and not in the table's order.

Genes (6): PDE8B SOCS2 MYBPC1 USH2A LYPLAL1 AKAIN1
Column: fendo-14-1264517.nxml--Gene_symbol
Caption: However, we still found 13 sites that were associated with DN, as shown in **Table 4**  The thirteen SNPs associated with DN with P values of<5×10-2αLMO7RANBP17NPYSTON1IL19ACANTCF7L2APBA3SPECC1LZCWPW2GRAMD1BRPL38ZNRF3

Genes (13): NPY TCF7L2 IL19 GRAMD1B SPECC1L LMO7 ACAN ZCWPW2 APBA3 STON1 RPL38 ZNRF3 RANBP17
Column: fendo-14-1264517.nxml--Gene_Symbol

Paper: PMC10771622
